Gene lists read by software from the paper's tables and supplementary files (Rummagene). Names were converted to human gene symbols, whatever the organism studied; row order is not kept.

Genes (20): CUX1, ZNF219, ZNF687, GATA2, ZBTB7A, EP300, LZTS2, MYCN, SART1, ETS1, TWIST1, ZIC5, ZFPM1, PHOX2A, ETV3, JUND, JUN, ZNF358, ZBTB21, INSM2
Column: oncotarget-07-75968-s003.xlsx-NB1643-Gene_names
Caption: 16 significantly-regulated phosphoproteins were transcription factors in NB1643, NB1, and SH-SY5Y cell lines, respectively (**Supplemental Table S2**)

Genes (10): ATF6, ERF, NFIL3, JUND, ETV3, JUNB, JUN, FOXK2, SART1, CARHSP1
Column: oncotarget-07-75968-s003.xlsx-NB1-Gene_names
Caption: 16 significantly-regulated phosphoproteins were transcription factors in NB1643, NB1, and SH-SY5Y cell lines, respectively (**Supplemental Table S2**)

Paper: PMC5342791
